Paper: PMC3674613
Gene lists read by software from the paper's tables and supplementary files (Rummagene). Names were converted to human gene symbols, whatever the organism studied; row order is not kept.

Column: ar4074.nxml--Member
Caption: is linked to gene silencing and HDACs were identified as transcriptional co-repressors. In humans, **1**  Classification of histone deacetylases and their inhibitorsHDAC1HDAC2HDAC3HDAC8HDAC4HDAC5HDAC6HDAC7HDAC9HDAC10SIRT1 to SIRT7HDAC11
Genes (11): HDAC11, HDAC6, HDAC9, HDAC3, HDAC2, HDAC7, HDAC10, HDAC1, HDAC8, HDAC4, HDAC5
